Paper: PMC12839037
Source: Rummagene, which extracts columns of genes from supplementary tables. Genes are given as human symbols even where the study used another organism, and not in the table's order.

Column: cells-15-00133.nxml-Table_1-Protein
Genes (21): ETFA, MAPK3, ALG8, TERF2IP, ZNHIT1, SLC28A1, GK, EIF4E, MYCBPAP, TTPA, GVQW3, MAP3K5, DUOXA1, BCL7C, TRPC1, CWF19L2, CNOT6L, DNAJC7, NEU3, KLRC3, TRMT10B

Column: cells-15-00133.nxml-Table_2-Protein
Genes (23): NEDD4, PTPN2, TTC22, MYL10, HSPE1, ETFA, ZNHIT1, PDZD7, MYH7, ITLN1, XPNPEP3, TNFAIP3, LNPK, NEU3, PDE6D, GVQW3, CCDC57, SLC11A1, DUOXA1, NAPRT, ARHGAP8, TOM1, STKLD1
